Gene lists read by software from the paper's tables and supplementary files (Rummagene). Names were converted to human gene symbols, whatever the organism studied; row order is not kept.

Genes (5): BCR, HR, NDUFB6, NUP214, OCA2
Column: v1.xml-Table_4-CHD

Paper: PMC13513124
